Paper: PMC5022076 (part 2 of 2)
Source: Rummagene, which extracts columns of genes from supplementary tables. Genes are given as human symbols even where the study used another organism, and not in the table's order.

Column: tp2016119x3.xlsx-Gene-lists-Unnamed_18
Caption: Click here for additional data file
Genes (822): AAK1, ABCA2, ABCA3, ABCG1, ABR, ACLY, ACO2, ACTB, ADAP1, ADARB1, ADCY1, ADCY5, ADD1, ADGRB1, ADGRB2, ADGRL1, ADGRL3, ADNP, AFF3, AFF4, AGAP1, AGAP2, AGAP3, AGO1, AGO2, AGPAT3, AGRN, AGTPBP1, AHDC1, AKAP6, AKAP9, AKT3, ALDOA, ALDOC, ALS2, AMPH, ANAPC1, ANK1, ANK2, ANK3, ANKRD11, ANKRD17, ANKRD52, AP1B1, AP2A1, AP2A2, AP2B1, AP3D1, APBA1, APBB1, APC, APC2, APLP1, APOE, APP, ARAP2, AREL1, ARF3, ARFGEF1, ARFGEF3, ARHGAP20, ARHGAP21, ARHGAP23, ARHGAP32, ARHGAP33, ARHGAP35, ARHGAP44, ARHGEF11, ARHGEF12, ARHGEF17, ARHGEF2, ARHGEF4, ARHGEF7, ARID1A, ARID1B, ARID2, ARNT2, ARPP21, ARRB1, ARVCF, ASH1L, ASIC2, ASPNAT, ATF7IP, ATG2A, ATG2B, ATG9A, ATMIN, ATN1, ATP13A2, ATP1A1, ATP1A2, ATP1A3, ATP1B1, ATP2A2, ATP2B2, ATP2B4, ATP5F1A, ATP5F1B, ATP6V0A1, ATP6V0D1, ATP6V1B2, ATP9A, ATXN1, AUTS2, B3GAT1, BAG6, BAP1, BAZ2A, BCAN, BCL9L, BCR, BIRC6, BLTP1, BLTP2, BLTP3B, BMPR2, BPTF, BRD4, BRINP2, BRSK1, BRSK2, BSN, C2CD2L, CABIN1, CACNA1A, CACNA1B, CACNA1E, CACNA1G, CACNA1I, CACNB1, CACNB3, CADPS, CALM3, CAMK2A, CAMK2B, CAMK2N1, CAMKK2, CAMSAP1, CAMSAP2, CAMTA1, CAMTA2, CAND1, CASKIN1, CBX6, CCSER2, CDC42BPA, CDC42BPB, CDK16, CDK17, CDK5R1, CDK5R2, CDKL5, CELF5, CELSR2, CELSR3, CEP170B, CHD3, CHD4, CHD5, CHD6, CHD8, CHN1, CHN2, CHST2, CIC, CIT, CKAP5, CKB, CLASP1, CLASP2, CLCN3, CLEC16A, CLIP3, CLSTN1, CLTC, CNP, COBL, COPG1, CPE, CPLX1, CPLX2, CPT1C, CREBBP, CRMP1, CRTC1, CTBP1, CTNNB1, CTNND2, CUL9, CUX1, CUX2, CYFIP2, DAB2IP, DAGLA, DAPK1, DCAF6, DCLK1, DCTN1, DDN, DDX24, DENND5A, DGCR2, DGKZ, DHX30, DICER1, DIDO1, DIP2A, DIP2B, DIP2C, DIRAS2, DISP2, DLC1, DLG2, DLG4, DLG5, DLGAP1, DLGAP2, DLGAP3, DLGAP4, DMTN, DMWD, DMXL2, DNAJC6, DNM1, DOCK3, DOCK4, DOCK9, DOP1A, DOP1B, DOT1L, DPP8, DPYSL2, DSCAM, DSCAML1, DST, DTNA, DTX1, DUSP8, DYNC1H1, EEF1A2, EEF2, EGR1, EHMT1, EHMT2, EIF4G1, EIF4G2, EIF4G3, ELFN2, ELMO2, EMC1, EML2, ENC1, EP300, EP400, EPB41L1, EPHA4, EPN1, EXTL3, FAM120A, FAM171B, FAM91A1, FASN, FAT1, FAT2, FAT3, FAT4, FBXL16, FBXL19, FBXO41, FCHO1, FHIP1B, FKBP8, FOXK2, FOXO3, FRMPD4, FRY, FSCN1, FYN, GABBR1, GABBR2, GARNL3, GAS7, GBF1, GCN1, GIT1, GLUL, GNAL, GNAO1, GNAS, GNAZ, GNB1, GPAM, GPM6A, GPR158, GPR162, GPRIN1, GRAMD1B, GRIK3, GRIK5, GRIN1, GRIN2A, GRIN2B, GRK2, GRM4, GRM5, GSK3B, GTF3C1, GTF3C2, HCFC1, HCN2, HDAC4, HDAC5, HDLBP, HEATR5B, HERC1, HERC2, HIPK1, HIPK2, HIPK3, HIVEP1, HIVEP2, HIVEP3, HK1, HMGXB3, HNRNPUL1, HSP90AB1, HTT, HUWE1, ICE1, IDS, IGSF9B, INPP4A, INTS1, IPO13, IPO4, IPO5, IQSEC2, IQSEC3, IRS2, ITPR1, ITSN1, JAK1, JPH3, JPH4, KALRN, KAT6A, KCNA2, KCNB1, KCNC3, KCND2, KCNH1, KCNH3, KCNH7, KCNMA1, KCNQ2, KCNQ3, KCNT1, KDM4B, KDM5C, KDM6B, KIF1A, KIF1B, KIF21A, KIF21B, KIF3C, KIF5A, KIF5C, KIFC2, KLC1, KLHL22, KMT2A, KMT2C, KMT2E, KNDC1, LARGE1, LARS2, LHFPL4, LINGO1, LLGL1, LMTK1, LMTK2, LMTK3, LPIN2, LRP1, LRP3, LRP8, LRRC41, LRRC4B, LRRC7, LRRC8B, LRRN2, LYNX1, LZTS3, MACF1, MADD, MAGED1, MAGI2, MAN2A2, MAP1A, MAP1B, MAP2, MAP3K12, MAP4, MAP4K4, MAP7D1, MAPK1, MAPK4, MAPK8IP1, MAPK8IP3, MAPKBP1, MARF1, MAST1, MAST2, MAST4, MAZ, MBD5, MBP, MED13, MED13L, MED14, MED16, MEF2D, MFHAS1, MGAT5B, MIB1, MICAL2, MINK1, MMP24, MON2, MPRIP, MRTFB, MTCL1, MTMR4, MTOR, MTSS2, MYCBP2, MYH10, MYO10, MYO16, MYO18A, MYO5A, MYT1L, NACAD, NAV1, NAV2, NAV3, NBEA, NCAM1, NCAN, NCDN, NCKAP1, NCOA1, NCOA2, NCOA6, NCOR1, NCOR2, NCS1, NDRG2, NDRG4, NDST1, NEDD4, NEURL1, NEURL4, NF1, NFIC, NFIX, NGEF, NHSL1, NISCH, NLGN2, NLGN3, NOMO1, NPAS2, NPTXR, NR2F1, NRGN, NRIP1, NRXN1, NRXN2, NRXN3, NSD1, NSF, NSMF, NTRK2, NTRK3, NUP98, NWD1, OGDH, OLFM1, OXR1, PACS1, PACS2, PAK6, PCDH1, PCDH10, PCDH7, PCDH9, PCDHA4, PCDHAC2, PCDHGC3, PCLO, PCNX1, PCNX2, PCNX3, PDE2A, PDE4B, PDE4DIP, PDE8B, PDS5B, PDZD2, PDZD8, PEG3, PER1, PFKM, PGM2L1, PHACTR1, PHF12, PHF20, PHLDB1, PHYHIP, PI4KA, PIGQ, PIKFYVE, PINK1, PIP5K1C, PITPNM1, PITPNM2, PJA2, PKD1, PKP4, PLCB1, PLCH2, PLD3, PLEC, PLP1, PLPPR4, PLXNA1, PLXNA2, PLXNA4, PLXNB1, PLXND1, POLR2A, PPARGC1A, PPFIA3, PPM1E, PPP1R37, PPP1R9B, PPP2R1A, PPP2R2C, PPP2R5B, PPP3CA, PPP6R1, PPP6R2, PREX1, PREX2, PRICKLE2, PRKACB, PRKCB, PRKCE, PRKCG, PRPF8, PRR12, PRRC2A, PRRC2B, PRRC2C, PSAP, PSD, PTCH1, PTEN, PTK2, PTK2B, PTPN11, PTPN5, PTPRD, PTPRF, PTPRG, PTPRJ, PTPRN2, PTPRS, PTPRT, PUM1, PUM2, QKI, R3HDM1, R3HDM2, RALGAPA1, RALGAPB, RALGDS, RAP1GAP, RAP1GAP2, RAPGEF1, RAPGEF2, RAPGEF4, RAPGEFL1, RASGRF1, RASGRP1, RC3H1, RC3H2, RELN, RERE, REV3L, RGS7BP, RHOB, RHOBTB2, RIMBP2, RIPOR1, RPH3A, RPRD2, RPTOR, RTN1, RTN3, RTN4, RTN4R, RUBCN, RUSC1, RUSC2, RYR2, SALL2, SAMD4B, SAP130, SASH1, SBF1, SCAF1, SCAP, SCN2A, SCN8A, SEC14L1, SEC16A, SEC23A, SECISBP2L, SETD5, SETX, SEZ6L2, SGIP1, SGSM2, SH3BP4, SHANK1, SHANK2, SHANK3, SIPA1L1, SIPA1L2, SIPA1L3, SKI, SLC12A5, SLC12A6, SLC17A7, SLC1A2, SLC22A17, SLC24A2, SLC25A23, SLC4A3, SLC4A4, SLC4A8, SLC6A1, SLC6A17, SLC8A1, SLC8A2, SLITRK5, SMARCA2, SMARCA4, SMARCC2, SMG1, SMPD3, SNAP25, SNAP91, SNPH, SOBP, SON, SORBS2, SORL1, SORT1, SPAG9, SPARCL1, SPEG, SPEN, SPHKAP, SPIRE1, SPRED1, SPRN, SPTAN1, SPTB, SPTBN1, SPTBN2, SRCIN1, SREBF2, SRGAP3, SRRM2, STK25, STOX2, STRN4, STXBP1, STXBP5, SUPT6H, SV2A, SV2B, SYMPK, SYN1, SYNE1, SYNGAP1, SYNGR1, SYNJ1, SYNPO, SYT1, SYT7, TANC2, TAOK1, TAOK2, TBC1D9, TBC1D9B, TCAF1, TCF20, TCF25, TCF4, TEF, TENM2, TENM4, THRA, TIAM1, TLE3, TLN2, TMEM132A, TMEM151A, TMEM151B, TMEM63B, TMEM8B, TMOD2, TNIK, TNK2, TNKS, TNPO2, TNRC18, TNRC6B, TNS3, TOGARAM1, TPPP, TRAK1, TRAK2, TRAPPC10, TRIL, TRIM2, TRIM3, TRIM32, TRIM37, TRIM9, TRIO, TRIP12, TRO, TRPC4AP, TRPM3, TRRAP, TSC2, TSC22D1, TSHZ1, TSPAN7, TSPOAP1, TSPYL4, TTBK1, TTBK2, TTC3, TTC7B, TTLL7, TTYH1, TTYH3, TUBB3, TULP4, UBA1, UBAP2L, UBE2O, UBE3B, UBE3C, UBQLN1, UBQLN2, UBR3, UBR5, ULK1, ULK2, UNC13A, UNC13C, UNC5A, UQCRC1, USF3, USP22, USP32, USP34, USP5, USP9X, VAMP2, VPS13D, VPS41, WASF1, WDFY3, WDR13, WDR6, WNK1, WNK2, WWC1, XPO6, XPO7, YWHAG, ZBTB18, ZC3H4, ZC3H7B, ZCCHC14, ZEB2, ZER1, ZFHX2, ZFR, ZFYVE1, ZHX3, ZMIZ1, ZMIZ2, ZNF106, ZNF365, ZNF462, ZNF521, ZNF536, ZNF704, ZNF827, ZNFX1, ZSWIM8, ZYG11B

Column: tp2016119x3.xlsx-Gene-lists-Unnamed_20
Caption: Click here for additional data file
Genes (393): AASS, ABAT, ABCC8, ABCD1, ACOX1, ACSL4, ADA, ADSL, AFF2, AGA, AGTR2, AK1, ALDH18A1, ALDH3A2, ALDH4A1, ALDH5A1, ALDOA, ALG12, ALG2, ALG3, ALG6, AMT, ANTXR1, AP1S2, ARG1, ARHGEF6, ARHGEF7, ARHGEF9, ARSA, ARX, ASAH1, ASL, ASPA, ASPM, ASS1, ATN1, ATP2A2, ATP6AP2, ATP7A, ATR, ATRX, AVPR2, B4GALT1, B4GALT7, BBS1, BBS2, BBS4, BCKDHA, BCKDHB, BCOR, BCS1L, BRAF, BRWD3, BSCL2, BSND, BTD, CA2, CASK, CBS, CDH15, CDK8, CDKL5, CHD7, CLCN4, CLCNKB, CLN3, CLN5, CLN6, CLN8, CNTNAP2, COX10, CPS1, CREBBP, CRIPTO, CTSA, CUL4B, CYB5R3, CYP21A2, CYP27A1, DBT, DCX, DHCR7, DIPK2A, DKC1, DLD, DLG3, DMD, DMPK, DNMT3B, DPAGT1, DPM1, DPYD, DPYS, DUOX2, DYRK1A, EHMT1, EIF2AK3, EIF2S3, EMX2, EP300, ERCC2, ERCC3, ERCC5, ERCC6, ERCC8, FANCA, FANCB, FANCC, FBN1, FGD1, FGFR1, FGFR2, FGFR3, FH, FKRP, FKTN, FLNA, FMR1, FOXP2, FRAS1, FTSJ1, FUCA1, G6PD, GALE, GALT, GAMT, GATM, GCDH, GCH1, GCSH, GDI1, GFAP, GK, GLB1, GLDC, GLI3, GM2A, GNAS, GNPAT, GNPDA1, GNS, GPC3, GPI, GRIA3, GRIN2A, GRIN2B, GSS, GUSB, HCCS, HCFC1, HCRT, HDAC4, HDAC8, HESX1, HEXA, HEXB, HLCS, HMGCL, HPD, HPRT1, HRAS, HSD17B10, HUWE1, IDS, IDUA, IGBP1, IGF1, IKBKG, IL10, IL1RAPL1, IQSEC2, ITGA7, JAG1, KAT6B, KCNJ1, KCNJ11, KDM5C, KLF8, KMT2B, KMT2D, KRAS, L1CAM, LAMA2, LAMP2, LARGE1, LAS1L, LIMK1, LRPPRC, MAGT1, MAN2B1, MANBA, MAOA, MAP2K1, MAP2K2, MAT1A, MBTPS2, MCCC1, MCCC2, MCOLN1, MCPH1, MECP2, MED12, MED17, MED23, MGAT2, MID1, MKKS, MLYCD, MOCS1, MOCS2, MOGAT2, MOGS, MPDU1, MPP3, MT-ATP6, MT-CO1, MT-CO2, MT-CO3, MT-CYB, MT-ND5, MTCH1, MTHFR, MTM1, MTR, MTRR, MYO5A, NAA10, NAGLU, NBN, NDP, NDUFA1, NDUFS1, NDUFS2, NDUFS4, NDUFS7, NDUFS8, NDUFV1, NECTIN1, NEU1, NEXMIF, NF1, NHS, NKX2-1, NLGN3, NLGN4X, NLRP2, NLRP3, NPC1, NPC2, NRXN1, NSD1, NSDHL, NTRK1, OAT, OCRL, OFD1, OPHN1, OTC, PAFAH1B1, PAH, PAK3, PANK2, PAX8, PC, PCCA, PCCB, PCDH19, PDHA1, PEPD, PEX1, PEX10, PEX12, PEX13, PEX16, PEX19, PEX2, PEX3, PEX5, PEX6, PEX7, PGK1, PHF6, PHF8, PLP1, PM20D1, PMM2, PNP, PODXL, POMGNT1, POMT1, PORCN, POU1F1, PPOX, PPT1, PQBP1, PRDX5, PRNP, PRPS1, PRSS12, PSAP, PTCH1, PTCH2, PTCHD1, PTEN, PTHLH, PTPN11, PTS, QDPR, RAB39B, RAB3GAP1, RAB40AL, RAF1, RAI1, RBM10, RELN, RPL10, RPL15, RPS6KA3, SAR1B, SC5D, SCO2, SDHA, SERPINA2, SETBP1, SGSH, SHANK2, SHANK3, SHH, SHOC2, SHROOM4, SIX3, SLC12A1, SLC12A6, SLC16A2, SLC17A5, SLC25A15, SLC35C1, SLC4A4, SLC5A5, SLC6A8, SLC7A7, SLC9A6, SMC1A, SMPD1, SMS, SOS1, SOX10, SOX3, SPRED1, SRGAP3, SRPX2, STXBP1, SUOX, SURF1, SYN1, TAT, TBCE, TCF4, TCF7L2, TCN2, TG, TGIF1, THOC2, THPO, THRB, TIMM8A, TINAGL1, TPI1, TPO, TPP1, TSC1, TSC2, TSHB, TSHR, TSPAN7, TTF1, TTF2, UBA2, UBE2A, UBE3A, UBR1, UPF3B, XPA, YY1, ZDHHC15, ZDHHC9, ZEB2, ZIC2, ZNF384, ZNF41, ZNF674, ZNF711, ZNF81

Column: tp2016119x3.xlsx-Gene-lists-Unnamed_22
Caption: Click here for additional data file
Genes (250): ABCD1, ACTB, ACTG1, ADGRG1, ADK, AGA, ALDH3A2, ALG12, ALG3, ALG6, ALG8, ALG9, ANKH, AP4B1, AP4E1, AP4M1, AP4S1, ARFGEF2, ARG1, ARHGEF9, ARID1A, ARL13B, ARL6, ASPM, ASXL1, ATP6AP2, ATP6V0A2, ATP7A, ATR, BBS1, BBS12, BBS2, BBS4, BBS5, BBS7, BBS9, BCKDHA, BCKDHB, BCOR, BRWD3, CA8, CBL, CBS, CC2D1A, CC2D2A, CDH15, CDK5RAP2, CEP135, CEP152, CEP41, CEP63, CHKB, CHMP1A, COG1, COG8, COL4A1, CPAP, CPLANE1, CRBN, CTNNB1, CTSA, CUL4B, CYB5R3, D2HGDH, DAG1, DBT, DIP2B, DKC1, DLD, DLG3, DNMT1, DPM1, DYNC1H1, EFTUD2, ELOVL4, EP300, ERCC1, ERCC2, ERCC3, ERCC5, ERCC6, ERCC8, ERLIN2, EXOSC3, EZH2, FANCB, FH, FKRP, FKTN, FLNA, FUCA1, GAD1, GALC, GALE, GATAD2B, GCH1, GDI1, GFAP, GK, GLB1, GNPTAB, GNPTG, GPC3, GRIK2, GRIN2A, GTF2H5, GUSB, HCCS, HCFC1, HDAC4, HDAC8, HPRT1, HUWE1, HYCC1, IDH2, IDS, IDUA, IER3IP1, IGF1, IKBKG, INPP5E, KAT6B, KCNJ10, KCNK9, KCNT1, KIF11, KIF7, KIFBP, LAMA2, LARGE1, LZTFL1, MAN1B1, MAOA, MAP2K2, MBTPS2, MCOLN1, MCPH1, MED17, MED23, MGAT2, MKS1, MOCS1, MOCS2, MPDU1, MPLKIP, MYCN, NDE1, NDUFA1, NECTIN1, NEU1, NRAS, NSDHL, NSUN2, OFD1, PAK3, PAX6, PCNT, PDHA1, PGK1, PHF21A, PIGL, PIGO, PIGV, PLP1, PMM2, PNKP, POLR3A, POLR3B, POMGNT2, POMT2, PORCN, PRPS1, QDPR, RAB18, RAB3GAP1, RAB3GAP2, RAB40AL, RAD21, RAF1, RARS2, RBBP8, RECQL4, RELN, RPS6KA3, RTTN, RUBCN, SHOC2, SHROOM4, SIL1, SKI, SLC12A6, SLC16A2, SLC17A5, SLC1A1, SLC25A15, SLC25A22, SLC2A1, SLC35C1, SLC46A1, SLC4A4, SMARCA4, SMARCB1, SMARCE1, SMC3, SMS, SNAP29, SOBP, SOS1, SOX3, SPTAN1, SRD5A3, ST3GAL3, STIL, SUMF1, SUOX, SYP, SYT14, TBC1D24, TBCE, TCTN3, TECR, TGFBR1, TGFBR2, TIMM8A, TMEM138, TMEM165, TMEM216, TMEM231, TMEM237, TMEM67, TPK1, TRAPPC9, TRIM32, TSEN2, TSEN54, TSPAN7, TTC8, TUBA1A, TUBB2B, TUBB3, UBE2A, VLDLR, VRK1, WDR62, WDR81, ZC3H14, ZDHHC9, ZEB2, ZNF423, ZNF711

Column: tp2016119x3.xlsx-Gene-lists-Unnamed_24
Caption: Click here for additional data file
Genes (673): AASDH, ABCA13, ABCG4, ABHD12, ACCSL, ACKR1, ACO1, ACOT6, ACSL4, ACSL5, ACTA2, ACTL7B, ACTN1, ADAMTS1, ADAMTS10, ADAMTS17, ADAMTS18, ADAMTS3, ADAMTS6, ADCY7, ADCY9, ADGRE1, ADGRE3, ADGRF4, ADGRL2, AFG2A, AHNAK2, AK9, AKAP9, AKT1, AKTIP, ALAS1, ALCAM, ALDH16A1, ALDH1L2, ALDH4A1, ALDH5A1, ALMS1, ALOX15, ALS2CL, AMZ1, ANAPC5, ANK1, ANKRD22, ANKRD50, ANO9, AOX1, AP2A2, AP3D1, APOL5, ARAP1, ARFGEF3, ARHGEF10, ARHGEF11, ARHGEF15, ARHGEF38, ARID1B, ARID2, ARRDC1, ARSL, ASAP1, ASAP2, ASH1L, ASTL, ASXL1, ATG12, AXL, BACC1, BAIAP2, BCAT1, BCORL1, BIRC6, BLNK, BLTP1, BNIP5, BRPF1, BRSK1, BSND, BTNL2, C1orf185, CA10, CABIN1, CACNA1I, CACNA1S, CAMK4, CANX, CAPN15, CAPN5, CAPN9, CAPZA1, CARD6, CASP4, CBR4, CBX5, CBX8, CCDC136, CCDC137, CCDC30, CCDC39, CCDC47, CCT8L2, CD14, CD163, CD163L1, CD96, CDCA7, CDCA7L, CDH5, CDIP1, CDKAL1, CEACAM18, CELF2, CELSR2, CELSR3, CENATAC, CEP164, CEP290, CERK, CES4A, CFAP65, CHD4, CHEK2, CHMP2A, CHSY1, CIC, CIT, CKAP2, CLCN1, CLEC16A, CLEC3A, CLIC5, CLNS1A, CLPX, CLSPN, CLTCL1, CMPK2, CNDP2, CNNM3, CNTN3, COG7, COL15A1, COL27A1, COL3A1, COL6A2, COX4I1, CPLANE1, CR1L, CRYBG3, CSF3R, CSMD2, CSPG4, CTNNA2, CUL1, CUL3, CUZD1, CXorf65, CYTH1, DAB2IP, DAGLB, DCDC1, DCHS2, DCST1, DDHD2, DDX10, DGCR2, DHX8, DICER1, DLG1, DLG2, DLL4, DMD, DNAH1, DNAH9, DNAJC6, DNASE1L2, DNASE2B, DNMT1, DORIP1, DPEP2, DPM1, DPYD, DSCAM, DTX1, DUOXA1, DUOXA2, DUSP15, DVL1, EDEM2, EEF2K, EFTUD2, EGFL7, EIF4ENIF1, EIF5, EMC1, EML6, EP300, EPB41, EPB41L1, EPC1, EPHA2, EPHB3, EPPK1, EPYC, ERBB2, ERF, ESAM, ESCO2, ESPN, ESR2, EVC2, EVI5L, EXD3, EXTL1, FABP4, FADS2, FAM13C, FAM186B, FAM3D, FARSA, FASTKD5, FAT4, FBXL18, FBXL19, FBXO31, FBXO39, FBXO7, FCGBP, FCGR3B, FHIP2A, FHIP2B, FIBIN, FILIP1, FKBPL, FLAD1, FN1, FN3KRP, FOXRED1, FRY, FSD1L, GDPD5, GFOD1, GIT1, GLI2, GLI3, GLIPR1L2, GLS, GNAO1, GNB2, GNB5, GPR153, GPRIN3, GRID2, GRIN2A, GTF3C2, GTPBP3, GXYLT2, H1-4, H2AC11, H2AZ2, H4C9, HACL2, HAUS6, HAUS8, HECTD1, HIF1A, HIVEP1, HIVEP3, HLA-C, HMGCR, HPS3, HSP90AA1, HSPA8, HTATSF1, HTR2A, HTR7, HUWE1, IER2, IFNAR2, IFT140, IFT81, IGFL2, IGSF22, IKBIP, IL36B, INO80, INPP5A, INSRR, INTS1, INTS10, INTS6, IQSEC3, IRS1, ITGA3, ITGA6, ITM2B, ITM2C, ITPR1, ITSN1, JARID2, KCNH6, KCNQ5, KCNU1, KCTD6, KDM2B, KDM5C, KIF13B, KIF14, KIF18A, KIF1A, KIF6, KLF12, KLHDC1, KLHL17, KLHL20, KMT2C, KPNA1, KRT15, KRT20, KRT25, KRT82, KXD1, LAMA1, LAMA2, LAMA4, LARP7, LCT, LDLRAD4, LENG1, LHX6, LIAT1, LIMD1, LIPK, LLGL2, LPAR3, LPCAT1, LRP1, LRP4, LSM3, LUZP1, MACF1, MAGEC1, MAGT1, MAMDC4, MAML2, MAPK8, MARK4, MBTPS1, MED29, METTL14, MGME1, MIF, MIOS, MKI67, MOV10, MPG, MRC2, MTG2, MTOR, MUC17, MUC5B, MUC6, MYADML2, MYBPHL, MYH10, MYH11, MYH7B, MYH9, MYO18A, MYO18B, MYOF, MYOZ2, N4BP2L2, NALCN, NAP1L2, NBEA, NCAN, NCKIPSD, NCOR2, NEB, NFASC, NHERF1, NIPAL3, NIPBL, NLRC5, NLRP1, NME8, NOS2, NOS3, NPRL2, NR0B2, NR2E3, NRIP1, NRXN1, NSD1, NUMA1, NUP210, NUP214, NUP37, NUP42, NUP54, NVL, NXF3, NYNRIN, OBSCN, OIP5, OR4C46, P2RY2, PAG1, PAPPA2, PAQR8, PAQR9, PARM1, PAX5, PBX1, PCDH10, PCDHAC2, PCNT, PCNX3, PDCD11, PDE3B, PDE4DIP, PDZD2, PEX1, PHC2, PHF19, PHF23, PHF7, PHLDB1, PI15, PIK3C2B, PIK3CB, PIK3R3, PITPNM1, PLA2G12B, PLCL2, PLEKHA6, PLEKHH1, PLXNA1, PMFBP1, PML, POGZ, POLL, POM121C, POMT1, PPP1R14D, PRDX6, PRELID3B, PRKCB, PRRC2A, PRRC2C, PRSS38, PRUNE2, PSAP, PSAPL1, PSG2, PSMD2, PSPC1, PTAFR, PTK2B, PTPN3, PTPRF, PTPRG, PTPRJ, PTPRM, PUF60, PYCARD, RAD54L2, RANBP6, RARG, RASGRP1, RASSF5, RB1CC1, RBBP5, RECK, RELN, RFX3, RGL2, RGS12, RHBDF1, RIF1, RIMS1, RPL5, RPUSD3, RRP1B, RUNDC3B, RUNX3, RUSC1, RYR3, SACK1C, SAFB2, SAMTOR, SAP30BP, SAXO6, SBNO1, SCN2A, SCRN1, SDF4, SEC31A, SERPINI1, SGSM2, SH3TC2, SHANK1, SHKBP1, SHOX2, SHROOM1, SLC13A1, SLC17A1, SLC18A2, SLC19A2, SLC25A1, SLC25A12, SLC26A8, SLC4A8, SLC5A7, SLC6A17, SLC7A6, SLIT2, SLIT3, SMAD7, SMAP2, SMARCC2, SMTNL1, SND1, SNTA1, SNX31, SOAT1, SON, SORBS2, SOS2, SP2, SPAG9, SPATA22, SPDYC, SPEG, SPIB, SPOUT1, SPTBN5, SQLE, SRCIN1, SSBP3, SSH2, ST3GAL6, STAC2, STAG1, STAP2, STARD13, STK10, STK38L, STT3B, SULF2, SULT1B1, SYNE1, SYNGAP1, SYVN1, SZT2, TAF13, TAF1C, TAF7L, TAF9, TANC1, TANC2, TAS2R3, TBC1D10B, TBC1D14, TBXA2R, TCP11L2, TDRD1, TEKT5, TENM1, TEP1, TEX15, TFAP2D, TFG, TGM2, TGM6, THBS1, THRAP3, TINF2, TLK1, TLK2, TLR3, TLR5, TLR7, TM9SF3, TMEM201, TMEM219, TMEM87B, TNFAIP1, TNKS, TNRC18, TNRC6C, TONSL, TOP3B, TOR1AIP1, TP53I13, TPR, TRAK1, TREM2, TRH, TRHR, TRPM1, TRRAP, TSGA13, TSHZ2, TSKS, TSNAX, TSPEAR, TSPOAP1, TSPYL2, TTC28, TTC4, TTK, TTN, TTPA, TUB, UACA, UBQLN1, UBR5, UFL1, UGT1A3, UNC13A, UNC13C, UPF2, URB1, URB2, USF3, UTRN, VIRMA, VN1R4, VPS13A, VPS13C, VPS35L, VPS39, WARS1, WDR11, WDR64, WIZ, WRN, XIRP2, XKR6, XKR9, XPO7, XPOT, XPR1, YAE1, YARS1, YTHDC1, YWHAZ, ZBTB40, ZBTB45, ZC3H10, ZC3H6, ZDHHC5, ZEB1, ZFR, ZMYND11, ZNF133, ZNF229, ZNF326, ZNF407, ZNF426, ZNF445, ZNF480, ZNF518B, ZNF530, ZNF532, ZNF536, ZNF551, ZNF565, ZNF607, ZNF721, ZNF77, ZP4

Column: tp2016119x3.xlsx-Gene-lists-Unnamed_26
Caption: Click here for additional data file
Genes (116): ACTB, ACTG1, APOE, APP, BAX, BCAN, BCL2, BDNF, BTG2, CACNA2D1, CACNG2, CASP3, CASP6, CDC20, CDC42BPA, CDC42BPB, CDH2, CFL1, CRY2, DHCR7, DIAPH1, DLG1, DLG4, DOCK1, DRD1, DRD2, EFNA2, EFNA3, EFNA5, EPHA4, EPHA5, EPHB1, EPHB2, EPHB3, EPS15, FADS1, FLNA, GDI1, GIPC1, GRIA1, GRIA2, GRIA3, GRIA4, GRID2IP, GRIN1, GRIN2A, GRIN2B, GRIN2D, GRIN3B, GRM1, GRM2, GRM3, GRM4, GRM5, GRM6, GRM7, GRM8, HMGCS1, HSD17B7, ICA1, LIMK1, LSS, LURAP1, MAP1A, MDM2, MEF2A, MEF2B, MEF2C, MEF2D, MICALL1, MICALL2, NCAN, NCK2, NGF, NMNAT1, NMNAT2, NMNAT3, NRP2, NSDHL, NTF3, NTRK1, NTRK2, PCDH10, PFN1, PICK1, PLXNA3, PLXNA4, PRKN, PTPRB, RAB3A, RACGAP1, RAP1A, RBM22, RHOA, RND1, ROCK1, ROCK2, S1PR1, SCD, SEMA3A, SEMA3F, SET, SLC6A3, SLIT1, SLIT2, SLIT3, TGFB1, THBS1, THBS2, THBS4, TNC, TNFRSF21, TNR, UBE4A, UBE4B, XIAP

Column: tp2016119x7.xlsx-ICA_results-Unnamed_0
Caption: Click here for additional data file
Genes (659): ABCB1, ABCC5, ABRAXAS1, ACADVL, ACCS, ACHE, ACTA2, ACTB, ACTG1, ACTL6B, ADAMTS9, ADAMTSL2, ADD3, ADM, AGO2, AHR, ALCAM, ALDH1A3, ALPP, AMH, ANKRD30B, ANLN, ARGLU1, ARHGAP36, ARHGDIB, ARHGEF3, ARPIN, ASCL1, ASF1B, ASPM, ATAD2, ATP5F1B, ATP6V1G2, ATP7A, AURKA, AURKB, B4GALT4, BAALC, BASP1, BIRC5, BLM, BLZF1, BRD3, BRINP1, BUB1, C21orf58, C2orf69, CADM1, CAPRIN2, CARD9, CARHSP1, CARTPT, CATSPER2, CBLB, CCBE1, CCDC125, CCDC144A, CCDC9B, CCNA2, CCNB1, CCNB2, CCND1, CCNF, CCNI, CD248, CD47, CD81, CDAN1, CDC20, CDC25A, CDC25C, CDC42EP3, CDC45, CDCA2, CDCA3, CDCA5, CDCA7, CDCA8, CDH11, CDH15, CDK1, CDK2, CDK2AP1, CDKN3, CDT1, CENATAC, CENPA, CENPE, CENPF, CENPN, CENPU, CENPW, CEP350, CEP44, CEP55, CFAP74, CGA, CHAF1B, CHD5, CHEK1, CHGB, CHPF, CHST7, CKAP2L, CKAP4, CKS1B, CKS2, CNN2, COL13A1, COL17A1, COL3A1, COL4A1, COPG2, CORO6, COX7A2, COX7C, COXFA4, CPED1, CRABP1, CRABP2, CRCP, CREB1, CRELD2, CRYGC, CSF2RA, CTNNA2, CTSV, CUX2, CXCR4, CYFIP2, CYP26A1, CYP26B1, CYTH2, D2HGDH, DBH, DCHS1, DDAH1, DDIAS, DDX51, DHCR7, DHRS3, DKK3, DLG2, DLGAP5, DLX5, DNAJC28, DNER, DNM3, DOK4, DPYSL2, DPYSL3, DTL, DTWD2, DUSP19, DUSP23, DUSP6, DUSP8, E2F2, E2F7, EBLN2, EBP, ECEL1, ECT2, EDNRA, EEF1A1, EEF2, EFNB2, EGR1, EHBP1L1, EID2B, EIF1, EIF3L, ELMO1, ENC1, ENDOG, ENPP2, EPAS1, ERAP2, ERI1, ESPL1, EVA1A, EVI5, EXO1, F2R, FAM163A, FAM167A, FAM181B, FANCD2, FANCG, FANCI, FARSB, FAT1, FAU, FBP1, FBXO5, FDPS, FEN1, FIRRM, FJX1, FKBP11, FLNB, FLNC, FLOT1, FNBP4, FOS, FOXM1, FOXN4, FSCN1, FTL, GABARAPL1, GABBR2, GABPB1, GAL, GAL3ST4, GATA2, GATA3, GDF15, GGT7, GINS2, GINS3, GJC1, GLS, GNG11, GNG2, GNG3, GNG8, GOLGA6L1, GOLGA6L6, GREM2, GRIA2, GRK5, GRM8, GSDMB, GSTP1, H2AX, H2AZ1, H3-3A, H4C3, HACD4, HAUS2, HEBP2, HELZ, HES6, HEXD, HINT1, HINT3, HIPK2, HIRIP3, HJURP, HMGB2, HMMR, HNRNPA2B1, HOXC8, HOXD1, HOXD8, HOXD9, HROB, HSD17B7, HSPA5, HTR2B, HYPK, ID1, ID2, ID3, IDH1, IDH2, IGFBP2, IGFBP3, IGFBP4, IGFBP5, IL13RA1, IL13RA2, IL17RD, IL18, INIP, INKA1, INSIG1, INSM2, IQCN, IRX3, ISL1, ISOC1, ITGB5, ITPKB, JADE2, JAK1, JMJD7-PLA2G4B, JUN, KCNF1, KCNH6, KIAA1614, KIF11, KIF14, KIF20A, KIF20B, KIF22, KIF23, KIF2C, KIF4A, KIFC1, KIFC2, KLF13, KLF2, KNTC1, KPNA2, KRT8, LAMC1, LGALS1, LILRB1, LILRB3, LIME1, LIN7B, LINGO2, LMNB1, LMO4, LMOD3, LPAR1, LPIN1, LRCH4, LRRN3, LUC7L3, LUM, LYPD1, MAB21L2, MAD2L1, MAEA, MAGT1, MANF, MAP3K1, MAP3K13, MARCHF11, MARCKSL1, MB21D2, MCM10, MCM2, MCM3, MCM4, MCM5, MCM6, MCM7, MCM8, MDH2, MELK, METTL21A, MFAP4, MFHAS1, MICOS10-NBL1, MIF, MIGA1, MKI67, MLLT11, MMP11, MND1, MPPED2, MT-ND6, MTA3, MTHFD2, MVD, MYB, MYC, MYL6, MYO10, N4BP2, NABP1, NACA, NAP1L1, NAV1, NCAM2, NCAPD2, NCAPG, NDC80, NDUFAF7, NDUFB2, NEDD9, NEFM, NEK2, NELL1, NELL2, NFIA, NKTR, NMU, NNAT, NPEPL1, NPIPB11, NPIPB15, NPIPB4, NPIPB5, NPPA, NPRL2, NPY, NR2F1, NRBP2, NRSN1, NTRK2, NUBPL, NUDT1, NUSAP1, OAZ1, OIP5, OSBPL10, PAAF1, PABPC1L, PAFAH1B3, PAGR1, PAM, PANK3, PBK, PCDH17, PCNA, PCSK1N, PDE7B, PDGFRA, PDIA4, PEG3, PFN1, PGD, PHOX2A, PI15, PIMREG, PIP4K2B, PLCG1, PLD6, PLEKHA6, PLEKHG5, PLK4, PLPPR4, PNCK, PNPT1, POC1A, POLA2, POLE, POLE2, POLG, POLQ, POU2AF2, PPIA, PPIAL4A, PPIC, PRC1, PRDX2, PRIM1, PRKCH, PROX1, PRPF3, PRR11, PRR16, PRSS12, PSMB1, PSMC4, PSRC1, PTGER2, PTTG1, PUS1, QPRT, QRFPR, RAB6B, RACGAP1, RACK1, RAD51AP1, RAD54L, RALB, RAMP1, RARB, RBM33, RBM4B, RBM5, RBP1, RERG, RET, RFC4, RFTN1, RGS11, RGS16, RGS5, RHBDF1, RHOC, RHOU, RMI2, RNASEH2A, RND3, RORB, RPL10A, RPL11, RPL18, RPL19, RPL24, RPL27, RPL27A, RPL3, RPL30, RPL31, RPL35, RPL35A, RPL38, RPL39, RPL4, RPL41, RPL6, RPL7L1, RPLP1, RPLP2, RPS10, RPS11, RPS12, RPS13, RPS14, RPS15A, RPS16, RPS17, RPS18, RPS19, RPS20, RPS25, RPS27, RPS27A, RPS29, RPS3, RPS4X, RPS5, RPS6, RRAS, RRM1, RRM2, RSRP1, RUNDC3B, RUSC1, SACK1D, SAMD11, SAPCD2, SCG2, SCG5, SDF2L1, SEL1L3, SEMA4D, SFRP1, SGIP1, SGO1, SHCBP1, SHD, SHROOM4, SIX3, SKA2, SLC16A9, SLC25A5, SLC25A51, SLC2A6, SLC30A3, SLC75A1, SLIT2, SMAD6, SMC4, SMOC1, SNCA, SNCAIP, SNRPN, SORL1, SPACA6, SPATS2L, SPC24, SPRY1, SREBF1, SSH1, STAG3, STIL, STMN2, STMN4, STOM, SULT1A3, SUV39H1, SYT1, SYT11, TACC3, TAF15, TAF5L, TANC1, TAOK1, TENM3, TENT5A, TFPI2, TIMELESS, TJAP1, TK1, TLE1, TLE4, TM7SF2, TMEM100, TMEM106A, TMEM130, TMEM169, TMEM17, TMEM258, TMEM267, TMEM59L, TMEM74B, TMEM97, TMOD1, TMSB10, TNPO3, TNS3, TOP2A, TOX, TOX2, TPM2, TPST1, TPT1, TPX2, TRAF3IP3, TRIB2, TRIL, TRIM37, TRIM73, TRIP13, TRMU, TROAP, TSACC, TSHZ3, TSPAN1, TSPAN12, TTK, TUBA1A, TUBA1B, TUBB2B, TUBG2, TYMS, UBA52, UBB, UBC, UBE2C, UBE2T, UHRF1, UNC5A, UQCRHL, UQCRQ, USP49, VASH1, VCAN, VGF, VIP, XRCC2, XTBD1, YBX1, YJU2B, YWHAQ, ZBTB20, ZCCHC12, ZFHX3, ZFPM1, ZNF14, ZNF394, ZNF430, ZNF462, ZNF467, ZNF486, ZNF549, ZNF587, ZNF652, ZNF674, ZNF682, ZNF786

Column: tp2016119x1.docx-0-Gene
Caption: Click here for additional data file
Genes (16): CDK1, CNTNAP2, DHCR7, DRD4, GABRB3, GAPDH, GRIA2, GRIK2, GRIN1, GRM1, GRM4, MAPT, NRXN1, POLR2F, SHANK3, TH
